Gene lists read by software from the paper's tables and supplementary files (Rummagene). Names were converted to human gene symbols, whatever the organism studied; row order is not kept.

Genes (10): BEND4, DAB2IP, EMX1, OTX1, PTPN18, RNF135, SEPTIN9, SOCS1, TSPYL5, VIM
Column: ADVS-12-2411945-s001.xlsx-S4-Supplemental_Table_S4_Potential_functions_of_the_MDM-associated_genes_in_HCC_oncogenesis

Genes (7): BEND4, DAB2IP, EMX1, OTX1, PTPN18, RNF135, TSPYL5
Column: ADVS-12-2411945-s001.xlsx-S6-Supplemental_Table_S6_Coefficients_of_the_MDMs_included_in_the_COMET-LR_model

Genes (5): BEND4, EMX1, LDHB, SPINT2, TSPYL5
Column: ADVS-12-2411945-s001.xlsx-S8-Unnamed_16

Paper: PMC12097027
